Source: Rummagene, which extracts columns of genes from supplementary tables. Genes are given as human symbols even where the study used another organism, and not in the table's order.

Genes (275): ABCB11, ACAN, AFP, AKT1, AKT2, ALK, APC, ARID1A, ARID1B, ARID2, ASXL1, ASXL3, ATP1A2, ATXN1, B2M, BATF3, BCHE, BCL2, BCL6, BIRC6, CADM1, CAPN2, CARD11, CBLB, CCR4, CCR7, CD24, CD274, CD28, CD3D, CD4, CD58, CD7, CD79B, CD86, CDH9, CDKN2A, CDKN2AIP, CDKN2B, CEBPA, CELSR2, CGN, CLCA1, CLCA2, CNKSR3, CREBBP, CRIM1, CSMD1, CSNK1A1, CSNK2A1, CSNK2B, CTLA4, CXCL12, CYP21A2, DCP1A, DDR2, DDX3X, DMD, DNMT3A, DPPA2, DRD3, DTL, DUSP22, EBF1, EED, EMD, EPAS1, EPHB6, ERBB3, ETV3L, ETV6, EZH1, EZH2, FANCE, FAS, FAT1, FCER1G, FCGR2B, FILIP1, FLG, FLT3, FN1, FOCAD, FOXO3, FOXQ1, FYN, GABRA6, GATA3, GLI3, GLIS1, GNAT3, GPR183, GPR39, H1-3, H2BC12, H3-4, HES4, HGH1, HLA-A, HLA-B, HLA-DRB1, HLA-E, HLA-G, HMGN2, HNRNPA2B1, HSPA6, ICE1, IDH1, IDH2, IFNG, IFNL3, IKBKB, IKZF1, IKZF2, IKZF3, IL13, IL15, IL17A, IL17RC, IL18, IL1A, IL2, IL6, INTS1, IPPK, IRF2BP2, IRF4, IRS1, ITK, JAK1, JAK2, JAK3, JPH1, JUN, KDM3B, KDM6A, KDM6B, KIF12, KIT, KLRK1, KMT2A, KMT2D, KPRP, KRAS, LOX, LRP1B, LRRN3, LY9, MAP3K19, MGA, MGAM, MMP9, MROH1, MROH7, MRPL37, MSH3, MSN, MSTN, MTF2, MYC, MYD88, MYO7B, NFKBIA, NOM1, NOTCH1, NOXA1, NPM1, NRAS, NUP133, OVGP1, PAPPA, PAPSS1, PBRM1, PCDHB2, PDCD1, PDCD1LG2, PDE7B, PDGFRA, PDGFRB, PHF1, PHF19, PI15, PIGR, PIK3CD, PIM1, PLA2G7, PLCG1, POT1, PPID, PRDM1, PRICKLE2, PRKCB, PRPS1L1, PRSS1, PTCH1, PTEN, PTGER3, PTPRC, PTPRK, PUS1, RBBP4, RBBP7, RECQL4, REL, RELA, RELB, RGMA, RHOA, RING1, RINT1, RNF2, ROBO2, ROCK2, RTP1, S1PR1, SASH1, SCN7A, SEC22B, SETBP1, SETD2, SI, SKI, SLC2A1, SLIT3, SMARCC1, SPEN, STAP1, STAT1, STAT3, STAT4, STAT5A, STAT5B, STAT6, SUZ12, SYK, TAF2, TAF7, TAS1R3, TBL1XR1, TBX21, TENM3, TET2, TFAP2D, TFDP3, TFEB, TFRC, TNF, TNFAIP3, TNFRSF1B, TNN, TOPBP1, TP53, TP63, TP73, TRAF3, TRIM6, TSC1, TTC34, TTLL2, TUBB2B, TUBE1, TYK2, VAV1, VDR, WEE2, WFS1, YTHDF2, YY1, ZBTB11, ZBTB9, ZEB1, ZFP36L2, ZFR, ZNF142, ZNF638
Column: 41467_2021_25101_MOESM3_ESM.xlsx-Sup_Data_1-Supplementary_Data_1_Gene_list_of_HTLV-1_ATL_panel
Caption: To design an HTLV-**1**  Supplementary Data 1

Genes (60): ACAN, APC, ARID1B, ARID2, CARD11, CCR4, CCR7, CELSR2, CREBBP, CRIM1, CSMD1, CSNK1A1, DMD, DTL, EBF1, EMD, EP300, FAS, FAT1, FILIP1, FLG, FN1, FOCAD, GATA3, GLI3, GPR183, H2BC12, HCN1, HLA-A, HNRNPA2B1, IRF2BP2, IRF4, KDM3B, KDM6A, KIT, KPRP, LRP1B, MRPS30, MYO7B, NOTCH1, PDGFRA, PIK3CD, PLCG1, PRDM1, PRKCB, PTPRK, RNF2, ROBO2, SI, STAT3, SUZ12, TBL1XR1, TFDP3, TNFAIP3, TOPBP1, TP53, VAV1, YTHDF2, ZBTB11, ZEB1
Column: 41467_2021_25101_MOESM6_ESM.xlsx-Sup_Data_4-Unnamed_4
Caption: as mutations with VAF ≥ 0.01. Detailed detected mutations are provided in Supplementary Data **4**  Supplementary Data 4

Genes (13): AURKA, AURKB, BIRC5, CCNB2, CCNE1, CDC20, CDC45, CDK1, CDK4, MKI67, MYC, PRKCB, TOP2A
Column: 41467_2021_25101_MOESM8_ESM.xlsx-Fig_5q-Unnamed_1

Paper: PMC8355240
